Paper: PMC9883539
Gene lists read by software from the paper's tables and supplementary files (Rummagene). Names were converted to human gene symbols, whatever the organism studied; row order is not kept.

Column: CAM4-12-2089-s003.xlsx-Table-S1-Unnamed_2
Caption: reported papers. 28 The specific gene sets that are considered are presented in Table **S1**  Table S1‐S7  Click here for additional data file
Genes (365): CSF1R, IL36A, IFNK, ILF3, REL, TNFRSF1A, BMP15, NOX1, HAVCR2, IRF1, LGALS9, IL18R1, IL33R, TGFBR3, VTCN1, IL26, TNFRSF25, TNFAIP3, BMP8A, IFNA7, IL1RAPL1, IL17RD, IL37, IL3RA, CCL4, TGFB3, CD80, RETNLB, CD276, ILDR1, TIPE2, IL32, ILF2, IL17D, BMP3, ILK, HLA-DRA, IFNA1, HLA-F, TGFBRAP1, PDCD1LG2, TLR2, PRF1, CCL14, IL13, IFNA16, CCL25, ADORA2A, IL22RA1, TNFSF11, TNFAIP1, CD14, IL23A, XCL1, TNFRSF21, TMIGD2, IL6, TNFRSF12A, CX3CR1, CD226, IFNA13, IL15RA, IL22, IL12A, IFNA10, LAG3, HLA-B, TNFRSF4, IL21, CXCL6, TNFRSF10A, HLA-DQA2, TGFB1, CCL3L3, TNFRSF1B, IL19, TNFRSF8, CCR2, TNFAIP6, CCL8, TGFA, HLA-DRB1, PLA2G2A, CD40LG, IL17RE, IRF7, HLA-DQB2, IL17C, CXCL16, TNFRSF19, CSF3, IL6ST, MX2, CD27, HLA-C, IFNA17, EPO, TNFSF13B, TNFSF18, IFNAR1, IL4, CXCL17, IFNG, HLA-G, TGFBI, IL12RB2, ICOS, IL27, CD86, IL2, BMP6, CXCL3, CCL18, TNFRSF18, TIPE3, CCL27, IL12B, CCL24, CCL1, HLA-DOA, CD2, IFITM3, IFNA2, IL36G, PLAT, CD70, TNFRSF13B, BMPER, GZMB, HLA-DPA1, IL13RA1, OAS3, IL18BP, LAIR1, IL2RG, IL2RA, HLA-DPB1, CXCL8, CCL23, IL7, IL12RB1, TNFRSF17, IFNL1, IFNA14, IL33, IL1R1, CCR8, TPO, CCL3, IFNGR2, EPOR, IL1A, IL23R, PDCD1, IL22RA2, CCL2, IFNA21, ISG20, IFNL3, CXCL10, IL17REL, ICOSLG, CXCL5, XCL2, CXCL12, PPARG, CXCR2, CTLA4, TNFSF8, SLAMF1, AHR, IL17RC, KIR3DL1, IL17RB, IL18, CCR10, CD200R1, TNFSF4, IL25, RSAD2, IL6R, BMP10, TGFBR2, VSIR, BMP2K, CCL13, TIPE1, IL31RA, IL10, CXCL14, CCL26, HHLA2, IL21R, BTLA, CSF2RA, BTNL2, DDX4, CCR1, CCL16, IL1RAPL2, IFNA4, IL1R2, IL27RA, CXCR4, CXCR3, ANXA1, BMP4, IL20, CCR5, IL20RA, CCL17, CCL15, ILDR2, IFNW1, IL34, CCR7, BMP2, CXCL1, IFNGR1, HLA-E, HLA-DMA, TGFB2, CD244, IFIT3, IL3, IL2RB, BMPR1B, ICAM1, CCL28, IFNAR2, CCR3, BMPR1A, IL17F, SCARB1, TNF, AIM2, CD28, CCL20, CD44, CD40, OAS2, NOCT, CCL21, IL5, NECTIN3, TNFRSF11A, IL16, CSF1, CX3CL1, IDO1, IL5RA, CXCL11, MMP7, GPR146, CSF2, CD58, ILKAP, BST2, IL20RB, HMOX1, PTGES, TGFBR1, TAP1, IL24, MX1, PLAUR, LGMN, GZMA, TIRAP, IFIT2, HACL2, CCL7, IL13RA2, IL1RAP, CXCR1, TNFRSF10B, TNFRSF10D, HLA-DQA1, TNFSF10, IFNB1, CXCR5, CCL11, TNFRSF11B, TNFRSF13C, TNFSF12, IL15, TBX21, CSF2RB, TNFSF9, BMP7, BMP5, CCR6, IL11, TNFSF15, IL36RN, CD200, IFNA8, CXCL2, IFIT1, CD160, IL10RB, IFNA5, CD19, CD8B, TNFAIP8, IL10RA, NRP1, IL1B, TNFSF14, CXCL9, CXCL13, STAT1, CCRL2, CXCR6, HLA-DMB, IL36B, SELP, HFE, BLNK, TGFB1I1, OAS1, BMP1, TIGIT, CSF3R, IL36R, CCR9, TNFRSF10C, BMP8B, IFNL2, IL11RA, CCND1, CCR4, CCL22, HLA-DOB, TNFRSF14, IL38, HLA-A, BMPR2, CCL3L1, IL4R, TNFRSF9, CD48, TNFRSF6B, HLA-DQB1, IDO2, HLA-DRB5, GNLY, IFNLR1, IL17B, PLA2G2D, IL17RA, CCL5, B2M, IL7R, ITGA2, TNFSF13, CCL4L1, IL4I1, IL9R, CD274, IL1RN, ISG15, IFNE, TNFSF12-TNFSF13, IL18RAP

Column: CAM4-12-2089-s003.xlsx-Table-S1-Unnamed_5
Caption: reported papers. 28 The specific gene sets that are considered are presented in Table **S1**  Table S1‐S7  Click here for additional data file
Genes (514): CD38, PREP, XCL1, UBE2L3, DEFA5, VASH1, RCOR3, CALB2, MYH11, GNG7, SRSF10, RRP12, DCSTAMP, MSR1, PHC3, SCG2, FGF18, FPR1, NR0B1, TTC38, TMEM259, KCNK5, H1-2, RNASE2, SRSF7, MICAL3, GZMM, BMP4, WDHD1, CTNS, PRG2, TBC1D5, LAMP3, HLA-DOB, MYO7A, CXCR2, RAI14, PNOC, LRP8, GNLY, ELANE, KIR2DS2, TAGLN, FCGR3B, RUNX3, SH2D1A, QRSL1, EVI5, CCL1, PTGDR2, TBCD, SLC7A10, THBS4, CYP4F3, SF1, ATF2, KIR3DL1, CD163, CD1A, PPM1H, FOXJ1, AQP3, TRPV6, FXYD3, POMT1, CCL17, MPO, TGIF1, IDO1, COLEC12, TCTN2, ADH1B, PHEX, MEFV, CD1C, TLE5, MCM3AP, MGAM, KRT13, LMAN2L, FCAR, TKTL1, ABT1, CCL7, COCH, SIK1, MRC2, SPDYE2, MS4A4A, CD3E, CMA1, HELLS, GZMA, BLNK, SIGLEC5, ST8SIA1, KBTBD11, GZMH, APOE, TBXA2R, LCK, STK39, TECPR2, NMT2, PLA2G6, PCOLCE2, CCR3, TRIM29, LDLRAD4, SLC7A6, IL26, CYBB, GLB1L2, LRFN4, DUSP2, FPR2, DDX17, TRMO, NES, CTSK, HEPH, APOD, GSTA4, CDH17, KIR2DL3, KIR3DS1, PDXK, EBI3, BLK, TAL1, NTSR1, ZNF747, ITM2A, LEPROTL1, LIME1, CD209, PVALB, KAT6A, MYO15B, TSPAN8, DYSF, KIR2DS5, FABP4, DDX50, KLRB1, CLEC5A, ZNF764, CCL4, SIGIRR, USP9Y, ELAPOR1, SKAP1, ABHD2, CD101, NUDT9, DUSP4, SLC18A2, NAP1L4, SLC30A5, AHI1, NEIL3, BCL11B, FYB1, SLC1A5, CCR9, TBCC, LRRN3, RORC, CDK16, KCNH2, ZNF205, IFT38, TINAGL1, MFAP2, PDCD1, HDC, GUCA1A, PDLIM4, CDK5R1, YME1L1, CLC, CHGB, RGS5, FN1, ZNF609, ACTG2, FRYL, ITGB4, CDC5L, TOX, ADGRE1, MME, ATG7, PRR5, BAMBI, F13A1, OAS3, STX16, LTK, IL21R, NKG7, RRAD, TRAF3IP3, PPP1R2, DOK5, DCN, BLVRB, DOCK9, FCRL2, LRBA, KRT20, FGF3, CTSG, SEC24C, B3GAT1, CYSLTR2, MRTFB, SCN3A, FLI1, S100A3, ZNF91, ATP9A, GDPD5, TIMM8A, ICOS, KCNJ15, PPFIBP2, PF4, GPC4, ICA1, STRA6, ZNF22, IL3RA, TPSAB1, WASL, BTG3, HES1, GZMB, PCNX1, SCG5, LAMA4, TIPARP, DGKI, S100A2, EZR, ALPL, CCR2, CDC14A, G0S2, INHBB, CXCL13, CHIT1, DPP4, CD72, VAMP2, CD8A, ADCYAP1, GATA2, OSBPL10, IFNG, HPGDS, MAOB, PTGIS, SLC22A4, GSTT1, IGFBP7, CSF3R, COL3A1, HAUS3, MARCO, ALDH1B1, CEP68, GNG12, CAMLG, TCL1A, ANK1, RORA, CD70, CENPF, TEAD4, HRH4, LPCAT4, CXCR6, SMAD1, CALD1, CLEC10A, SPIB, BATF, GALC, ASF1A, NCOR2, KIR2DS4, ADCY1, NUP107, MS4A2, SIGLEC6, CR2, CASP8, NEFL, SYNGR3, CHI3L1, CD84, NFATC3, MEF2C, C1R, SMAD2, DUSP5, SGMS1, KMT2A, SGCB, CDH5, MUC3B, CEACAM5, VEGFC, NCALD, GATA3, EMP1, SMPD3, MMP12, SIRPG, CD6, BCL11A, ACACB, ANOS1, KIR3DL3, SLC16A7, RBP1, AGR2, CD3G, CDC7, PCM1, CD19, MB, ADARB1, APOL3, SNRPD1, LGALS4, ANP32B, CYLD, BMP7, PPP2R5C, FBLN1, CD93, TACSTD2, THUMPD1, REPS1, CD2, LIMA1, HPSE, NCR1, BORA, APBA2, HSD11B1, SLC15A2, CAT, GNAS, PRX, PPARG, SPARCL1, RHOD, TPSB2, MS4A1, IL12RB2, BST1, PSMD4, HBEGF, CXCR5, COL8A2, HNRNPH1, VSNL1, IL5RA, FZD2, DNASE2B, LTA, KRT5, NFIB, RPA1, ME1, PTGDS, CEACAM8, BCL2, MLPH, ABCB4, KLRD1, RPP25, IL17A, SCARB2, H4C11, ZBTB16, TMC6, SH3TC1, THBS1, CSF2, CD96, CXCL5, ABCC4, BST2, F12, ABCG2, PRKCQ, FLT3LG, HS3ST2, VWA5A, EGFL6, FUT5, ZNF528, KLK6, CHI3L2, S1PR5, CTLA4, GLDC, MYO6, PLPP3, KLF12, MYLK, TNFRSF10C, LDB3, CRISPLD2, MAGEH1, TRAPPC9, IL22, KANK2, SLC24A3, CPA3, BACH2, PRF1, TXK, MADD, PMEPA1, FZR1, GADD45A, CPPED1, APBB2, SYNJ1, PTGS1, SLC7A8, SIAH1, MAPRE3, CCND1, IL17RA, SLC25A12, CCL13, IGFBP5, CREBZF, THADA, SLC25A37, MGP, KIT, CEACAM3, RAP1GAP, MAP3K1, FOXP3, TSC22D3, RBM3, CD160, CAV1, GTF3C1, FEZ1, BCAT1, LILRB2, CTSW, CSF1R, MICAL2, PHF10, LAIR2, CD3D, TPM1, MS4A6A, ATM, SULT1C2, CH25H, SLC39A14, FKBP4, KLRF1, TNFRSF17, S100A12, CD1E, TRAT1, KLF9, MAF, GM2A, DHFR, EEF1A2, CDC25C, ASPSCR1, FAM111A, ZBTB32, PDPN, CD1B, CDKN2AIP, TSHR, NPR1, SLC27A5, CD28, PMCH, CXCR1, BIRC5, HEY1, DNAJB1, AKT3, FDX1, JAG2, PASK, MPPED1, CCL22, DHRS2, SLC6A8, GNA11, GOLGA8A, ZFP36L2, SYT17, NFATC4, HPGD, PTPN13

Column: CAM4-12-2089-s003.xlsx-Table-S2-Table-S2_The_Candidate_prognostic_gene
Caption: reported papers. 28 The specific gene sets that are considered are presented in Table **S1**  Table S1‐S7  Click here for additional data file
Genes (1005): S100A2, STK31, DAPL1, EDN3, CRCT1, CHST5, PCDHAC1, NXPE1, C11orf42, TRAF5, PCDHGC5, GALC, ASPG, NEU4, GFOD1, TMEM74B, MUC12, PERM1, TMPRSS13, ADGRD2, LRRN4, SULT1C3, SPATA13, SYNE4, RFLNA, DSC1, KISS1, CCNA1, ZFPM1, LCE2D, CXCL5, LYNX1, LGALS7, ATP11A, SLC12A7, HPDL, MSX2, FAM3B, REG4, HPGD, AQP5, PKP1, FOXD4L1, HENMT1, ERICH4, CELA3B, FUT8, CIMAP1D, MUCL3, LCE2A, HTR7, CARD18, ACY3, BPIFC, ALDOB, NDRG1, TRPV6, ERAP2, PSCA, FGFR3, EEIG2, INPP5J, PLEKHN1, TYMP, ADGRG5, ACBD4, GABRQ, DPEP1, SPMAP2, SLC17A9, TNS4, ASCL4, SCNN1D, DAZ3, SRMS, TLE6, SLC38A2, SDSL, KRT76, GPRIN2, ZMYND15, DRICH1, STS, RDM1, NEUROG3, ATP10D, CCSER1, LTB4R, SERPINA9, PLEKHB1, DTX4, ALDH3B2, LYPD5, OTX2, RNASET2, ZNF750, C2CD4A, KRTDAP, NR2E1, CCR9, ZNF474, CACNA2D4, CLDN10, RASSF10, KDELR3, CAMK2N2, EGR4, SLC6A19, SH3KBP1, DMKN, LKAAEAR1, GALNT5, SPINK6, AHNAK2, FSCN1, TSKS, STK33, PTPRR, SLC34A2, DGKA, SH3BP1, RIMKLA, HSPA4L, IL36RN, TLE4, PHACTR3, CASP5, HTR2C, C1orf74, LHX9, ARMC3, CTSH, CXCL14, ZNF808, ANKRD34B, ARHGEF4, MOGAT2, CFAP44, NSUN7, KRT6A, CYP3A4, TMEM132D, IGFBP6, PIWIL2, GRAMD1B, EFCAB12, RND1, ENPP4, PRKCA, DSG3, IFFO2, IRAG2, IL7, KRT82, POU3F1, MUCL1, CA3, CXCL2, WDR47, SI, LY6D, ZNF91, CYP2C19, ZNF792, SCAMP5, HRCT1, TSPO2, CTNNBIP1, LTB4R2, RNF133, GCA, TCN1, TTC6, KLF8, ROR1, HOXB6, TMEM176B, BIN1, ESRRG, HS3ST4, AKR1C4, NELL2, ZG16, FN3K, PERP, RAB11FIP1, CIMIP2C, HOXB9, PCDHA10, TCAP, ELOVL4, NECTIN1, SGCZ, TNS3, CAPNS2, ZG16B, MUC20, RRAD, AADACL2, AMH, ZNF486, S100A3, CBARP, CDH3, ATP2B2, TACSTD2, CYB5R5, RPE65, KRT75, GULP1, CDSN, HCN2, FEZF1, CELA3A, FGFBP1, KLK14, OR2L13, KRT35, INSL3, LIPN, SERPINB11, GPR160, AQP2, IGF2BP3, P3H4, C1QL3, PLAAT3, C9orf50, SMCP, BTN1A1, TNFSF15, PNLDC1, HSD11B2, TAAR1, GRIN3B, CATSPERB, GGT6, MICALL1, DNER, CHRM1, CHRNA9, PRELID2, EPS8, CLDN18, GABRB3, C5orf52, KRT10, MAP2K6, ITM2C, BAAT, SH2D6, IGFL3, CFAP276, IRX2, DNAJC15, TM6SF2, KRT14, CEACAM19, SNORC, LAIR2, ST8SIA3, PLCB4, GAL3ST2, CNGB1, RFK, GNA15, ZNF774, ADM, IL36G, MMP28, RETREG1, BNC1, TMPRSS5, KRT16, MREG, POU2AF2, CMTM7, BMP4, LCE3E, SLC12A2, LGALS2, EPO, CMKLR2, PGF, C6orf58, CST6, APOBEC3A, NALF1, PSORS1C2, GDPD3, CAPN13, GPR143, BTNL9, TMEM151A, DOK7, SYT7, FAM25G, PSAPL1, SLC2A1, IVL, FADS6, HCAR3, BCO1, ZC3H12B, KLHDC7A, FCGRT, ALPK3, IL17C, KLK8, KLK5, TMEM79, FGF19, TEX101, TMEM278, PF4, CALB1, SLC30A3, SPINK2, CYP26B1, LMX1B, TRPM2, UGT2B7, FAM221A, SLC18B1, KRT37, TP53I11, CTH, IPPK, DMRTA1, MAFB, KCNK7, PPP1R9A, PALMD, CDR2, WFDC5, SEL1L3, CA12, SACK1C, BPIFA2, IL20, DGKD, WNT4, MESP1, MOGAT3, IL20RB, COXFA4L2, GNE, SLC1A3, SERPINB13, VSNL1, DCDC2, NHLH2, PWWP3B, CD44, PLS3, TM4SF19, SVIP, PTPN13, KCNK15, GRIN2B, CALML5, IL38, IFITM5, ZNF385A, HRAS, PGC, KPRP, HYCC1, FAM107B, SLC39A2, THBD, TFF1, PHYHD1, LY6G6C, DSP, LIPK, CD164L2, PAX4, IGFL1, PITPNM3, ZNF556, TRPC7, RGS20, TCHH, GOLGA7B, AJAP1, PLCH2, RANBP17, CYP2E1, NPC1L1, TMEM91, PHYH, GSTP1, EVPLL, ARHGDIG, AK7, SELENBP1, MTSS1, ZSCAN16, SLC29A2, NR3C2, KRT5, PRDM16, TCIM, NKPD1, CDX1, SYNPR, STEAP4, MYRFL, FOLR1, GATA4, DKK1, DENND2C, CLDN15, KPNA7, SULT1C2, BTNL3, PRRG4, LPIN2, IGFBP1, GSTO2, GCNT1, CA1, BNIP5, PAK6, NAAA, FAM86B1, TRHDE, CAPN9, KCTD11, SLC9A2, ZNF493, LYLDT1, CLCA2, GPR153, OPRK1, CLCN4, LGALS7B, FABP2, SPTSSB, DUSP7, CLIC5, APOBEC2, TFPI, DUSP4, TMEM40, TMEM229A, KCNJ13, FAM3D, TUBA4A, PROM1, CELSR2, AKAP19, PDIA2, TSLP, SACK1G, CFAP95, ADRB2, ZSWIM5, ALOX5, TFF3, NOL4L, SLC1A1, ZNF763, KIAA1549, PCK1, MUC5AC, BNIPL, RARRES1, CCL28, INSL6, MUC4, DSC2, PCSK9, KRT7, TMEM176A, ENKUR, FOXD4L5, SNX31, RAB7B, S100A7A, SLC29A3, GALR2, HAL, NLRP6, KRT6B, ANKRD33, ANXA8, PROM2, WFDC10B, CDX2, CYP2W1, AMOT, ELAVL2, LPAR3, BTBD16, VNN1, RPS6KL1, SIX2, UGT1A1, SARM1, KRT17, LPAR6, ACHE, BIRC7, IRF6, LTB, THRA, CRIP3, CCL24, PRRX2, SLC16A4, SEMG1, ALOXE3, CYP4F2, HES5, FGF18, OLFM4, KRTAP5-1, SDC1, SERPINB10, HOXA11, ANXA8L1, ALPG, IL36B, SAA2, S100A12, SOX15, CLDN16, ABCG8, TREX2, TMEM63C, PAPSS2, LCE3A, FHIP1A, KLK3, MT1X, EPB41L1, PRR9, SHH, CYB5R2, SAP25, CFAP20DC, INKA1, MMP7, HOXB8, NOS1, NCEH1, FCHO1, KRT20, MPZL2, NIPAL4, GLB1L2, RAB38, NTSR1, HES2, SYT8, MAST4, SLC4A8, TNFRSF10D, ALOX15B, P3H2, ACP6, PI3, TTC39A, SEZ6L2, WFDC3, ZNF253, SYTL1, SFTPA2, UNC5CL, ATP2A3, SH2D5, PARD6A, CMTM2, PLEKHG7, PGGHG, GJB4, THSD1, ANKRD1, PTHLH, FAR2, C2, ZMAT1, SPDYC, DISP1, CALML3, CXCL3, ZNF708, IGF2, TMEM154, AKAP4, MADCAM1, ARHGAP18, EPHB2, HSD3B2, TFF2, SLC5A5, DNAH1, TTC29, CPNE7, CGREF1, SPTBN2, PHGR1, GSDMB, STXBP6, SYNPO2L, SSTR1, CHRNA7, ATF7IP2, HES6, MYH15, TAS2R4, RAET1G, MIA, SFN, SLC6A8, VSIG1, GLTP, UGT8, BEND7, TPSG1, ZSCAN4, OR6C70, IGFL2, EPB41L4B, BAIAP2, TP53AIP1, C3orf52, PGLYRP4, FOLR3, ATP2C2, CABLES1, PITX3, GSDMA, SACK1A, CLMB, MACROD2, GM2A, ZAN, ALOX12B, ADRA2A, CLDN24, HCAR2, GCC2, CDK5R1, HOMER2, KLHL23, FBP2, CALHM3, RNASE10, ADGRF4, B3GNT4, KLK15, PGLYRP3, SGK1, ANXA13, PNPLA3, SAMD13, SPMIP8, TRIM36, BDKRB1, EFNA3, AIM2, CPS1, CCDC177, CACNG6, CMTM8, LYPD3, MTMR8, DSC3, HSPB1, TSPAN10, ARL4D, SLC39A14, ANKRD18B, MC5R, ANXA10, CERS3, GDA, FGF11, GPR15LG, REG1B, PLAAT5, DUOXA2, XG, PNPLA1, ISM2, ENAM, TBC1D30, A4GNT, GCKR, ADGRF1, CHST4, GPRIN1, MYEOV, VSIG8, DOK1, SDR9C7, FABP4, LACTB2, SLC30A2, CLCNKA, CERS4, SERPINB7, PLA2G4E, SCGB1A1, DMBX1, HNMT, NOX1, ITPRIP, MCOLN2, CDA, PCDHA4, FAM171A1, MT1G, ACTL8, BPIFB1, FOSL1, ARHGAP42, MFSD6L, USH1G, IRX5, CEP15, DKK4, FAM25A, KRT84, CENPV, TBX6, FAM25C, VWA5B1, RHOV, TRIM40, C11orf86, TM4SF20, POU2AF3, KRT19, RAB15, LDHD, LYZ, PTPN20, RNASE4, MCF2L, ABHD12B, VLDLR, ACP7, SLC10A6, CEMIP2, KRT9, ITPRID1, STPG4, GPR174, NKAIN1, PNLIPRP3, SATB2, TINAG, C9, ARL14, ADH4, FAIM2, RGS11, PPP2R2C, GJB5, SEMG2, SLC6A7, PNMA2, HOXC13, RARG, NKAIN4, PKN1, CHRFAM7A, STEAP1B, KLHL35, CATSPER2, SMPDL3B, NFE2L3, DPYSL5, SBSN, GJB3, GJB2, DSG1, KCNA10, ARRB1, ABTB3, GUCA2B, SULT2B1, ULBP2, LCE1C, TENT5A, RDH12, SAXO5, C6orf15, MSLN, SLC28A2, INSC, HOXB5, NLRP10, RNASE7, NEU2, SELENOP, UBXN10, UGT2B15, ASB4, SIGLEC15, WIF1, OSBPL7, DRD1, B3GNT6, CYP2C9, SFMBT1, FAM47E, MYOD1, TSBP1, BMP8B, EPB41L2, NSG1, RBM20, EEPD1, ACBD7, COL20A1, CEACAM7, PLA2G2A, KLK10, KLC3, TAS2R38, NMUR2, VAV3, PROZ, ABCA12, CFAP73, HOXA10, P2RY2, SPDEF, HOXB13, ACER1, ME3, MGAM, FOXG1, SPRR1B, MGAT5B, MUC5B, CRYAB, MYBPC3, CYP27C1, CACNB1, MNX1, CMTM4, TUBB6, ASB12, SPRR2G, FRMD5, ABCG5, DCDC1, ZC4H2, GABRR1, NME2, AQP6, PAQR8, P4HTM, FABP5, KRT12, NXPH4, SLC6A14, TIPE3, NDP, CACNG8, FKBP10, KLK9, NECTIN4, CLDN14, RTP3, TMEM163, LCE3D, HGD, TRPV3, KRT79, TRABD2A, PRTFDC1, HSD17B1, MSH5, NEK6, FCAMR, CEACAM20, SLC46A3, NKX6-2, CCDC170, SLC2A9, ASPHD1, ATP12A, SAPCD1, IL1A, SPRR1A, TREH, ANKRD10, SCNN1A, TNNC1, TMEM45A, AMTN, PAQR5, FOXA1, CFB, RNF125, CYP4V2, NRG3, CMBL, HTR1D, DDO, CXorf49B, NOD2, IFNE, DLX3, RHOD, SLC2A10, PIWIL1, COL17A1, CDC42EP5, GABRP, NPFFR1, GJB6, GFI1B, CALB2, PPP1R13L, DSCAM, SPRR4, GAS2L3, FHIT, SLC2A13, SULT1B1, DRGX, TRDN, SCML1, MUC6, SLC26A3, PDC, SLC16A9, B3GALT5, SLAMF9, MAGIX, NOS2, MALRD1, DNAH6, CFAP46, PYGL, NXF3, HEPHL1, KLHDC7B, LY75, KLK4, MPIG6B, BNIP3, MAPKBP1, SHROOM2, LY6K, ATP9A, PPARGC1A, WFDC12, KHDC1L, RHOBTB3, NPSR1, CCDC152, SERPINB5, UPP1, APCDD1, BCAT1, TREML2, TNNT2, DENND5B, ZPBP2, TM4SF5, H2BC14, DNAH2, SLC37A2, LHX1, REG3G, MMP3, XDH, GSDMC, DAPK1, ETNPPL, KRT1, VSTM5, KRT31, PPP1R3G, TCHHL1, GAPDH, PTGER2, SNPH, CHKA, REG1A, TPCN1, IGFALS, RGS3, DNALI1, CYP4F22, SLC6A11, CDC14B, SCGB3A1, NCMAP, MTNR1A, COL13A1, ENPP1, TRIM29, CDKN2A, C17orf78, SRPK3

Column: CAM4-12-2089-s003.xlsx-Table-S3-Table-S3_The_Coefficient_of_the_Risk_Factor
Caption: reported papers. 28 The specific gene sets that are considered are presented in Table **S1**  Table S1‐S7  Click here for additional data file
Genes (22): SH3BP1, PHYHD1, C9, FN3K, NALF1, KCNJ13, LKAAEAR1, MT1X, H2BC14, SATB2, PNPLA3, SLC6A7, HES5, IFITM5, RND1, CASP5, CACNG8, DNAJC15, ZNF91, EGR4, IGFBP1, ZC3H12B

Column: CAM4-12-2089-s003.xlsx-Table-S5-Table-S5_Differentially_expressed_genes_HRisk_vs_LRisk
Caption: reported papers. 28 The specific gene sets that are considered are presented in Table **S1**  Table S1‐S7  Click here for additional data file
Genes (535): BNIP5, GJB1, EVC, ANXA13, CCL21, GNGT1, UNC5CL, SYNC, A2ML1, SLC35F3, CT45A3, MN1, CYP24A1, HOXA13, PPP2R2C, RAB7B, KRT7, ZNF280A, ZDBF2, LGALS4, PAX4, F2, ACY3, FOXE1, TNC, CASQ2, ADAMTS19, RSPO2, ANXA8, CNTN1, PRAP1, KLRG2, SFTA2, ADRB2, TENM2, FGFBP1, AKR7A3, CPEB1, SLC24A2, MPPED2, TMPRSS2, EPHA6, UBE2QL1, CCNA1, FABP4, NRXN1, FSTL4, ATOH1, PLEKHB1, FAM9C, GSTA2, FRRS1L, MRGPRX3, TNNC1, THBS4, ANKS4B, OSBPL6, TUSC3, CDX1, EPO, FGFBP2, RPS6KA6, PCDH9, CHRDL2, SFRP2, HPSE2, TPO, FZD10, BCAS1, SPOCK3, NAT2, RANBP3L, GALP, SSTR5, MNX1, SULT2A1, LY6D, CNN1, TMEM229A, IGFL1, NPTX1, ST6GAL2, CHST5, TJP3, COLEC12, TENM1, POU3F1, COL11A1, DRD5, MYOT, WNT7B, NKX1-2, ADD2, SI, ERICH5, IRX2, PCBP3, GSTA1, SLC13A2, HMCN1, NAP1L2, IL36RN, NIPAL4, SLIT2, MAPK4, CCDC80, SNAI2, RTP3, CLDN9, GALNT14, SHISA2, PGBD5, ISX, B3GALT5, TRIM9, EPHA7, TCEAL2, NAV3, GRIP1, EN1, MAGEA12, ADAM23, MYO3A, PDX1, S100A2, SCARA5, ARHGAP20, C9orf152, HABP2, CLCA2, OR4M2, COL10A1, FRMD6, KCNJ15, RNLS, ZBED2, CCL15, GABRB1, PRDM13, NEFL, CYP2B6, PWWP3B, CD109, HMGCS2, LHFPL3, DRC11, S100A9, WDR17, ZG16, SLC38A8, GPR27, SACK1C, NDNF, AGR2, CDH17, CHODL, KRT5, RFX6, PRR15L, GAL3ST2, ARHGEF38, VIL1, SHISA6, SGK2, GREM1, CDH19, QRFPR, NPC1L1, KCNT2, GAS1, ABCG8, KCNQ5, SOX2, C5orf52, TM4SF5, ELAPOR1, HTR2C, CNKSR2, IGFL3, SLC10A2, COL17A1, SMPDL3B, TUB, TNNT3, SPEG, GDF15, SGCA, R3HDML, SERPINE2, NUDT11, ZSCAN23, DGKB, TP63, S1PR5, PLCH2, KCNB2, HNF1B, LGSN, MS4A12, CRTAC1, CHIT1, PCDH19, GABRE, CX3CL1, HSPB7, IGSF11, C8orf88, CLDN3, PAX3, VSNL1, ISM1, SBSN, AP3B2, NRK, SPART, ZAN, SFRP1, UGT1A8, FIGN, GATA4, C9, PTPRZ1, PTPRS, ICAM5, OLFM3, PTPRH, SLITRK3, EVC2, ASB5, BCHE, RORB, CPA4, HAND2, SSX4, CCN5, FBLN2, KRT31, TFAP2C, EVX1, TSPY10, CLMP, CFAP65, BRINP1, STUM, MYO1A, CCL19, MARCO, HCAR1, ATP1A2, CHST9, ANGPTL1, TRIM15, CRIPTO, LHX2, RBM11, CYP7B1, CCL25, CMA1, HS6ST2, SACK1A, KIT, MS4A8, FOXN1, CHRDL1, SSX4B, HEPACAM2, KRTAP23-1, HNF4A, CA4, ST8SIA1, TTR, MYO7B, CNTNAP3B, EPGN, TMEM45B, GLI3, NECAB1, CILP, DDC, ANKRD33B, SEMA3D, PDZRN4, GRIN2A, PLA2G3, PI16, LMOD1, PRELP, IL17A, KCNMA1, KRT16, AMBP, BNC2, RSPO3, MMP13, NBPF4, GCNT3, APOA2, OR2T8, FMO1, CDH16, GREM2, PTHLH, KRT37, SLC19A3, COL4A5, CHL1, L3MBTL4, SEMG1, CLRN3, ADCY5, RNF186, LY6K, DDIT4L, C11orf86, CLCA1, LPAR3, FHOD3, NGFR, GDF6, TTLL2, B3GNT3, CADM3, SERPINB3, EYA4, SLC39A5, TENM3, SCEL, OTC, SLC28A2, TFF3, IHH, LUZP4, NKX6-1, ONECUT3, LOXL4, NEUROG3, APCDD1L, KRT6A, SYNM, RIMKLB, TP53AIP1, FOXA3, CCL7, TOX3, IGFBP1, FLRT2, AHNAK2, TTLL6, NLRP4, CREB3L3, FOXI3, GPM6A, BTNL8, TRIM10, UCHL1, SLC6A2, SLC27A6, RNF150, IL36G, ANXA8L1, AOC1, TLX1, CYP1B1, EFNA2, PRSS3, AGTR1, FAM3B, PRICKLE1, POPDC3, TXLNB, TM4SF20, DCLK1, HID1, ARK2C, BAGE5, ADCY2, SCN9A, NPR3, HSD3B2, AGR3, DLX5, SLC6A15, TSHZ3, NTF4, TMEM132C, WSCD2, PAH, ADARB2, POPDC1, DCDC2, PANX2, SNCA, CYP27C1, PRRX1, APOA1, SCN7A, ROS1, OR5T2, HEPHL1, NR1I2, EPYC, ADCYAP1, SPINK1, CLXN, SLC44A4, MOGAT3, TAAR1, TMPRSS3, SYNPO2, TLL1, FABP1, TYRP1, RIMS1, SMIM24, BMP3, GHR, CNTNAP3, GPR35, GBP6, IL31RA, PPP1R14D, MISP, LCN15, CEACAM5, MPDZ, KRT6B, NAA11, SSX1, MAMDC2, TMTC1, KRT15, RGMA, NCAM2, EPS8L3, GPR87, ITLN1, HGD, CDH9, NKX3-2, LAMP5, GPNMB, IRX1, PTGIS, TFPI2, PLEKHG4B, NTRK2, A1CF, PRIMA1, LRP12, CNGB1, GSDMC, FAT2, HES2, OR8K5, TPSD1, MYH11, FBXO39, AGXT, USH1C, HOXC12, ADH1B, KRT17, HOXB13, MYOC, CFTR, COL4A6, PCYT1B, TINAG, KRTAP10-6, MFAP5, TMT1B, NRXN3, EYA2, IRX3, RYR1, DIRAS1, IYD, LRAT, GADL1, F13A1, BCAT1, LAMA1, SFRP4, C7, STAC, CDHR5, GAL3ST1, PRKCG, PKP1, PCLO, CCL13, PDPN, BOC, PPP4R4, CD38, SMR3A, CYP2C9, DEFB135, KRT14, GALNT13, RELN, SLC2A2, THSD7B, FOXP2, ADH7, GAGE13, CTSG, PTPRD, BEND6, TGM5, DSG3, TRIM29, C2orf72, ECRG4, RAB17, PLEKHA6, H2AP, FLNC, MUC13, ANKRD33, UGT2B7, PRKAA2, UNC93A, HNF1A, PPP1R14C, GOLT1A, RIC3, IRX4, COL8A2, WNT3A, BNC1, DES, APOH, SOX1, FGFR4
